Gene lists read by software from the paper's tables and supplementary files (Rummagene). Names were converted to human gene symbols, whatever the organism studied; row order is not kept.

Genes (6): CEBPB FOXA1 GATA1 GATA4 PAX7 RUNX2
Column: media-12.xlsx-S3_-_DNA_ORF_for_TF_expression-TF_Name; media-12.xlsx-S4_-_PIONEAR-seq_enrichment-TF

Paper: PMC13729929
